Source: Rummagene, which extracts columns of genes from supplementary tables. Genes are given as human symbols even where the study used another organism, and not in the table's order.

Genes (6): BAG6 MSH5 C6orf47 PRB3 CLIC1 GPANK1
Column: 8514071.f1.docx-1-Unnamed_0; 8514071.f1.docx-2-C
Caption: Supplementary figures provide the time series gene expression data to which MANI and other gene network inference techniques were applied with adipogenesis gene expression data shown in Supplemental Figure S1, and DREAM3 and DREAM4 gene expression data in Supplemental Figures S2 and S3, respectively. The supplementary tables provide the correlation matrices between genes in the adipogenesis network (Supplementary Table S1) and DREAM3 network (Supplementary Table S2). These matrices helped create the modules (metaphorical gene windows) based on which the networks were constructed. The gene windows and the kinetic parameters estimated by MANI for the DREAM3 network are shown in Supplementary Tables S3 and S4, respectively. The true regulatory relationships between genes in the DREAM4 network are listed in Supplementary Table S5. Furthermore, the derivation of the formula to estimate the likelihood that a certain mathematical model captures the gene regulatory relationship between three genes in a given window is described in the supplementary material

Genes (5): MSH5 C6orf47 PRB3 GPANK1 BAG6
Column: 8514071.f1.docx-2-B

Genes (5): C6orf47 CLIC1 BAG6 PRB3 MSH5
Column: 8514071.f1.docx-4-Gene_1

Genes (5): CLIC1 MSH5 C6orf47 GPANK1 BAG6
Column: 8514071.f1.docx-4-Gene_2

Paper: PMC5286469
